Paper: PMC13675217
Gene lists read by software from the paper's tables and supplementary files (Rummagene). Names were converted to human gene symbols, whatever the organism studied; row order is not kept.

Column: 41416_2026_3533_MOESM1_ESM.xlsx-ST1_-_Drugs-Target
Genes (36): ALK, AURKA, BIRC5, CD276, CEBPB, CRBN, CSNK1A1, DDX3X, EGFR, EZH2, FOXM1, HDAC9, IDH1, IDO1, IL13RA2, IL2RB, IL4R, KLRK1, MET, MTOR, MYC, MYCN, NEK1, NFE2L2, NOTCH1, ODC1, OLIG2, PDCD1, PGF, PLK1, SMARCA2, SMO, STAT3, TOP1, TP53, VIM

Column: 41416_2026_3533_MOESM2_ESM.xlsx-ST2_-_Targets-Target
Genes (63): ARL4D, AURKA, BMI1, BRD4, CD46, CD47, CDK7, CDK9, CEBPB, CSNK1A1, CTNNB1, DDX3X, DHODH, EGFR, EIF4A1, ERBB4, EYA1, EYA2, EZH2, FOXM1, FZD7, GLI1, GSK3B, HDAC6, HDAC9, HSPA1A, IDO1, IFNAR1, IL13RA2, KBTBD4, LIN28B, MMP9, MSI1, MTOR, MYC, MYCN, NEK1, NFE2L2, NOTCH1, OLIG2, OTX2, PBK, PDCD1, PGD, PGF, PLK1, PORCN, PRKDC, PRMT5, PVR, RPS6KB1, SMARCA2, SMO, SOX9, SRC, SRM, STAT3, TNKS, TOP1, TP53, TUBB, VIM, WEE1
